Paper: PMC1242209
Source: Rummagene, which extracts columns of genes from supplementary tables. Genes are given as human symbols even where the study used another organism, and not in the table's order.

Column: gb-2005-6-9-r74-S5.xls-Lens_diseases-Gene_if_cloned
Caption: contains the compartment gene lists used in the disease gene analysis. Additional data file **5**  Additional data file 5The list of diseases for each compartment with their mapped genetic intervals  Click here for file
Genes (21): GALK1, PITX3, PEX7, CRYGC, OCRL, ITM2B, GJA8, HSF4, GCNT2, MIP, CRYBB2, BFSP2, CRYBA1, PAX6, FOXE3, NHS, GJA3, CRYAB, COL11A1, CRYAA, CRYGD

Column: gb-2005-6-9-r74-S5.xls-Cornea_diseases-Gene_if_cloned
Genes (13): COL8A2, TGFBI, KRT3, KERA, VSX1, KRT12, GLA, CHST6, STS, TACSTD2, LCAT, GSN, PAX6

Column: gb-2005-6-9-r74-S5.xls-Retina_diseases-Gene_if_cloned
Genes (75): BBS2, RLBP1, CRX, TTC8, CNGB1, RHO, UNC119, RP1, IMPDH1, USH1C, GRK1, RP2, NDP, USH2A, RP9, LRAT, BEST1, ABCA4, RGS9, CDH3, RDH5, PRPF3, PROM1, CNGA3, RGS9BP, OPN1LW, ELOVL4, RGR, RPGR, FSCN2, PRPF31, CNGB3, RPGRIP1, RPE65, SAG, CACNA1F, CERKL, GUCA1A, DMD, OPN1MW, CRB1, RBP4, OAT, CDH23, BBS4, PCDH15, GUCY2D, MERTK, CNGA1, PRPF8, TIMM8A, TIMP3, HMCN1, NR2E3, CHM, PDE6A, RIMS1, GNAT2, TULP1, OPN1SW, RS1, EFEMP1, MYO7A, OPA1, AIPL1, BBS1, RB1, MKKS, WFS1, NYX, BBS7, GNAT1, NRL, PDE6B, ROM1

Column: gb-2005-6-9-r74-S6.xls-Lens_disease_results-Symbol
Caption: list of diseases for each compartment with their mapped genetic intervals. Additional data file **6**  Additional data file 6Results of the disease gene analysis, including the list of candidate genes for each disease  Click here for file
Genes (459): MYO18A, ITM2B, ZNF507, HIRA, PLA2G15, PDPK1, HSPBP1, TMEM47, ATP1B3, DGCR6L, SLC25A1, STARD3, PTK2, PHACTR2, MYADM, HIVEP1, LY6D, ZFP36, GOLGB1, NME4, SNX1, EPB41L2, PIR, POLR3H, JUN, SUMO3, IK, PTOV1, HSPA4, CES2, KCNAB1, STX8, UBA2, KRT5, MAP2K1, KPNA3, UXT, TMSB4X, CPB1, EIF2S3, GLOD4, COPS2, MXI1, ARVCF, TMOD3, DRG1, NAE1, APLP1, GABARAP, PRKAR1A, AKT2, PAFAH1B1, PRDM15, HAGH, MYLK, TXNDC5, CFAP20, GPAA1, CAPNS1, DYNC1LI2, SRPRB, CP, RPN1, LGALS1, PCDHA5, GRK3, RPS12, RETREG2, UBE2G1, PAX6, GNA13, SGSM2, ZNF7, BFSP2, PAIP2, MIS12, CXCL14, POLR2F, MOSPD2, TSC22D1, TMEM184B, ST13, HK2, HACD2, CIAO2B, PSMD11, PQBP1, CEBPG, NFAT5, IL2RB, SCO1, RAPH1, USP11, FBXO3, MED12L, HNRNPA0, THAP8, CDV3, ALOX12, FBXO46, RBP1, ARPC2, WBP4, NUCB1, TFDP2, GLS2, LSM14A, DDX19B, TPST2, LRRTM2, AARS1, RNF146, PCDH1, PUDP, MBTPS2, ABCD3, MED4, KDELR1, PRKAG1, HPS4, GGT5, NLK, PER1, FAM53C, EWSR1, TPD52L1, EIF4B, SLC49A4, SPINT2, RBM3, PFDN1, KPNA4, BCLAF1, CYC1, MYL6B, GFUS, ALG1, PA2G4, SMG6, RHOT1, LYNX1, AQP5, OSBP2, TOB2, XBP1, RUBCNL, SIK2, GYG1, PTS, SNTB2, SNX4, SLC25A11, MAP7, TRPM4, ATP5MC2, NIPSNAP1, DDX17, MAF1, MRPL40, PURA, IGFBP5, CRKL, SH3KBP1, ASCC2, TAF7, PRDX4, KLF7, RABEP1, SNU13, ELOB, UBE2M, MRPL19, GRINA, S100B, MCM5, HSPD1, ZNF207, RHBDD3, RPS27L, ATF4, SNRNP48, UBA1, AGO2, CLPTM1, CLIP3, RPS5, SMARCB1, ACAT1, ROS1, PRMT2, VPS4A, COX6B1, ZNF598, ATP5F1B, CRYGC, VPS28, USP9X, NDUFB10, ABLIM1, FDX1, BLOC1S1, GTF2A2, NACA, ITGAE, RNF25, SREBF2, DHX36, SCP2, ABI2, FLOT2, MAOA, CNPPD1, SNX22, RPL28, BNIP2, FZD7, HIPK3, STUB1, PSMB6, ATP6V1E1, EPM2A, ZBTB4, EML2, MAPK1, MBOAT7, FAIM2, PAN2, PRKAB2, RUVBL2, ZNF525, SKP1, CRYAA, YWHAE, SLC38A2, HMOX1, UBE2D2, LTBP4, ADAM10, MRPL37, RNPS1, DDX23, TXNDC17, PEX12, TUBA1A, HSD17B10, PMM1, TSPYL1, SCHIP1, CRYBB1, HUWE1, PDGFB, NDFIP1, VTA1, KRT78, ESYT1, RNF13, PFN1, COPB2, HDAC7, RPS19, NHSL1, CSNK1G1, TCF12, RWDD1, EBPL, NDUFA6, SMURF2, SLC39A4, CTNNA1, HACD3, SF3B1, HSPB2, KCTD5, GGNBP2, CRYGD, CASP7, NR3C1, PPP2CA, XRCC5, FBXO27, GNPDA1, PUF60, DDX10, ZC3H13, PCBP2, LAMA2, CBX7, ACACA, TADA2A, SEC22B, MAGED2, SIRT2, SHOC2, MRPS22, TM4SF1, CNBP, SPG21, FGF7, TUBA4A, PIK3CB, GOT2, PFDN5, HDAC3, MYEF2, TRIM44, TMBIM6, GPS2, CCL16, TNFAIP3, RBX1, PLN, ETFB, YWHAH, CSNK1E, HMCES, HNRNPUL1, GATM, XRCC6, PPP2R3A, ADAP2, ADSL, ATF1, MORC2, EYA4, DNAJC13, ZNF600, CYSTM1, MYG1, KLK3, C2CD2, UNC119, RPS16, SELENOT, VDAC1, DCTN2, UQCR10, PSG11, DDT, KDM3B, ARPP19, CCN2, FXR2, CMTM3, CDK16, HNRNPL, MID1, COPZ1, TAX1BP3, ACTN4, NDRG4, BCR, NUTF2, GPM6B, PFN2, TMOD2, DNAJC14, CYP2B6, PVR, FGD1, ATP2C1, CYP19A1, PPL, FAF1, GNB5, BPTF, UTP4, RYK, CHMP2A, TIMP3, GFM1, CLPX, MAPK8IP3, CD59, PERP, EIF4ENIF1, LSS, PISD, GSPT2, ARHGAP35, CAMLG, MAP2K6, CRYBA1, GPKOW, MPST, AATF, MYL6, STRADB, UFD1, HBS1L, NDUFB3, SLN, XPNPEP1, SYNRG, ZNF385A, DCBLD1, MRPS31, NDUFV3, EIF3L, SOX15, RPE, ERBB2, FBL, OAZ2, TFF1, CTNNA2, RELB, NRDC, DIXDC1, CRYBA4, UBE2B, SEC24A, MAP3K5, RAB36, MNT, DDX3X, CAMTA2, PITPNC1, CNN3, DUT, MRAS, TSPYL4, CIC, CUL5, SQOR, OMG, ATP5MGL, MSL3, SRRM2, ZNF148, PSMD8, ALDOC, PLEC, UBE2L3, PPEF1, CRYAB, YIPF1, RAI2, MACROH2A1, HARS1, SSR1, MAPK6, NFATC3, AIG1, ASTE1, RPL18, PRPF40B, GAL3ST1, NOL7, MGLL, AIFM1, CLTCL1, CRYGA, TBCB, EIF3D, NMNAT3, CYTH2, PTBP2, LIM2, NAPA

Column: gb-2005-6-9-r74-S6.xls-Cornea_disease_results-Symbol
Genes (316): TRIM44, TBC1D13, DPP7, PDPN, PODN, WRAP73, CAP1, SRSF9, CDK11A, ARPC3, AQP5, ATF1, HPS1, AGPAT2, YTHDF2, SPPL3, NEUROD4, NFATC3, GNPDA1, CPSF6, COX6A1, NAP1L1, TM9SF3, PTPN11, SAR1B, NHSL3, PITHD1, PABPC4, LETMD1, KRT18, TUBA1A, PARK7, PHC2, NDUFA12, CLIC3, ITGA7, NTN4, BTG1, PTGES, PFKM, CHPT1, CD59, TSC1, INPP5E, NEURL1, SYNRG, MVK, TMBIM4, IFIT2, CKLF, ELK3, COL4A6, NCOR2, ISCU, AGTRAP, GGNBP2, ATP2A2, RXRA, WIF1, PPP1R8, ULK1, GCN1, FABP3, C1QA, BRD8, AARS1, PRDM2, PTEN, PWP1, SYT1, TSFM, SERINC2, MYCBP, PA2G4, MFN2, HP, SRM, ERRFI1, ID3, KRT8, GLG1, CYSTM1, OSBPL9, RAB21, KRR1, CTNNBIP1, HARS1, SEC16A, SH3BGRL3, YIPF1, KMT5A, OAS1, RPL23, SNTB2, KIF1B, SART3, DDX46, SRRM1, GLE1, RAP1B, UBR4, CCL3, BAZ2A, ERBB2, SLC2A1, WASF2, PEX12, JADE2, RERE, ATP6V0B, PMFBP1, EFCAB14, KRT5, PCDH1, SYNC, RAB35, COPZ1, STAT6, DDX31, DDX19B, DCN, KDM3B, FAM53C, FNBP1, YARS1, AMIGO2, CTDSP2, NR4A1, KIF20B, WASHC4, C5orf15, TRAFD1, PGD, IFIT1, NDFIP1, GPSM1, WSB2, ASCL1, HP1BP3, ABL1, TSC22D3, GBF1, LIPA, RPL6, CD44, ACOT7, PRDX1, PLEKHM2, WAPL, GHITM, TMED2, ERLIN1, COL16A1, RNF10, COL8A2, AP1G1, PHYHD1, SCAF11, CD14, CTNNA1, CUEDC2, VDAC1, NR3C1, NCS1, RPS8, DCTD, PAIP2, ASS1, NT5C2, FBXO3, MYL6B, EP400, CAPZB, DYNLL1, ADIRF, MRPL43, MYL6, BTAF1, ACSL1, ARL6IP4, MRPS2, DGKA, CDK2AP1, PSMD9, RALGDS, AACS, NRG2, THRAP3, CS, VAMP3, ARHGEF16, MORF4L2, SCP2, MYOF, ESYT1, SFN, ACTA2, EIF4G3, GNB1, PTPRU, TARDBP, ATP5F1B, HDAC3, ARMCX1, COL5A1, SORBS1, C9orf78, DYNC1LI2, TCEAL1, CHUK, NUTF2, CRTAC1, NQO1, MAN1C1, MINPP1, ODF2, NACA, SRPX2, ALDH2, TWF1, SFSWAP, OGA, TMBIM6, LRP1, KHDRBS1, CDH1, DCTN2, AATF, SDC3, ARL3, IL23A, SSBP3, PAN2, DDX23, SLC7A6, GOLGA2, SLC35E3, UBE2D2, FUCA1, STAMBPL1, MFAP2, TNS2, IK, RAN, FBXO2, SLC38A2, AFF4, SSU72, SLC8B1, HSPA4, E2F4, JUN, TNFRSF1B, FAABTP, TACSTD2, ALDH18A1, FA2H, ELOA, HCAR2, AKR1A1, PSMB2, WBP1L, MLEC, LUM, KIF5A, CUTC, ARMCX3, CMTM4, ACACB, ERBB3, NFAT5, DUSP6, NBL1, CDC42, MED13L, TAF7, PPP1CC, CYB5B, CCL16, CORO1C, ANGPTL7, TGFBI, TNKS2, ARL1, APPL2, SET, SFPQ, DNAJC14, CSAD, ICMT, CMTM3, PHPT1, PLPP3, LZTS2, RPS6KA1, MACROH2A1, SSH1, FUBP3, KDM4A, PXN, DHRS3, ANAPC5, CXCL14, FHOD1, UTP4, GNS, STAT2, GRB7, CAMLG, NUP107, HDAC7, MLLT6, SLC25A4, PLOD1, HCAR3, METAP2

Column: gb-2005-6-9-r74-S6.xls-Retina_disease_results-Symbol
Genes (1187): EWSR1, CDHR1, SLC18A2, MRPL43, OPRK1, GMFB, PITHD1, ZDHHC13, USP11, PMM1, BTF3, AIP, SHISA5, SOX9, APPBP2, ZNF385A, PDCD6IP, SLC39A6, SLC4A5, NOLC1, ALDH6A1, MAP4K5, TC2N, PIGH, MED6, MRAS, CHGB, RAPGEF4, MYO10, FBXL5, SOCS3, MORC2, PCBD1, SLC11A2, INPP4A, ZNF76, ERBB3, PABPN1, MSI2, ILF2, CDS2, LGALS1, VDAC2, NFAT5, SCAMP5, ESYT1, NOC3L, FOS, HS3ST3B1, MARK3, CELF3, ELOC, SREBF1, CDC16, KCNJ10, ELOVL5, CPEB2, HLA-DOA, MAFG, PYGL, POLR3A, GSKIP, TSPAN5, SLC35A2, MTX2, SEMA3F, EMC1, MTMR4, ALDOC, ATG2B, ZFYVE26, DNAJC13, RAB11A, AFDN, SCAPER, SALL2, AP1G2, PITPNA, LINS1, KIFAP3, VARS2, CTTNBP2, OSBPL10, ALDH3A2, SLC30A9, PRKCZ, PDZD2, MAPK4, SERPINF2, CLPX, OXCT1, HNRNPR, CAMK2G, ZSCAN26, SH3BGRL2, FLII, MTURN, DCTN4, HP1BP3, TOX4, ATP5F1B, AREL1, KREMEN1, RAI1, SOX15, CTSF, SPON1, PDE6G, UBB, SNTB2, SMIM3, TOM1L2, DHRS7, THRB, GFPT1, KLHL7, TTYH2, MBD6, DGUOK, ADIPOR1, PRP4K, WTAP, PGM2, PDE6B, SMAP1, ZNF165, MAOA, S100A10, SIX6, SMURF2, RBBP5, PPP2R5A, CNNM4, COX7C, FBXO3, RAB3GAP2, SEL1L, UBP1, HLA-E, RERE, REV3L, PYGM, PPP4R3A, GPX3, ABR, PGS1, H2BC21, FARS2, PLEKHA3, SUCO, ATP1A1, SNU13, TNKS2, SDHA, TXNDC17, CNGA1, STON1, NCBP2, RPN1, GATB, SPARC, SSU72, MYO18A, GTF2H1, NR1D2, MAPK1IP1L, PPP1R14C, CUTC, GABARAP, RGS5, ZFR, HPS4, PPM1E, ST13, RBX1, ANXA4, DENND5A, CDK18, AK3, H3-3B, MAP2K3, ATF2, SPARCL1, ADD1, STX6, LNPK, PIK3C2B, RBM4, NAP1L5, MGST3, MEF2D, STRN3, TARDBP, AGGF1, USP16, SDCBP, CDKN1A, PAFAH1B1, MUC1, MAP3K12, RAB11FIP5, ICMT, MAOB, BCL2L2, RCN1, RPL30, MAP2K4, OLA1, FOXK2, SV2B, GALNT1, SACM1L, UQCR10, SFMBT1, MDN1, POU2F1, IER3, EPM2A, NRXN2, SLC22A3, PNN, WDR11, PHF3, PRKCA, RAD51C, KTN1, RCAN2, PIAS1, ATP6V1C1, ATP2C1, TPP1, PHF1, SLC24A4, ECHS1, UNC50, SNAP91, PNISR, SESN1, DNAJB12, TRIM44, SLC1A2, ADRA1B, ZSWIM8, RHPN2, RDH10, CCT3, TOR3A, NOL7, ACTA2, FXR2, MYL6B, TRIM33, SYT11, KIF20B, LAPTM4B, CCDC47, RNF19A, CD164, PSMA3, SRSF3, MYO9A, SERPINF1, DPF2, IP6K2, PADI2, MYO1B, SYTL2, TTC7B, SPCS1, PAK1, IK, CFAP20, MYL6, HELZ, WWC1, MAP7, PPP1R12B, BLTP1, AP3S2, KCMF1, CLINT1, ATP5MJ, CDYL, DPYSL4, OARD1, FYN, RRM2B, EXTL2, PERP, CEP68, ATP5PB, CNOT11, CD81, HLA-DRB3, ZMIZ1, PISD, FAM177A1, HDAC9, BTBD7, PDE8B, GAS6, FAM53C, DYNC1LI2, CTNNBIP1, GNPDA1, GLO1, GUCA1A, CDC42, UBR7, SNX1, SEC23A, KLC1, INTS2, ARF6, ITPR3, LETMD1, SRGAP1, CDK5R1, RAB2A, F3, NUCKS1, CDC50A, CYFIP2, SAG, WAPL, SGPP1, MGARP, AP2A2, FCGR3A, RAP1A, ZNF595, RLBP1, TADA1, TCF4, KIAA0408, CHD2, HARS1, MPRIP, ABCA5, GPI, ELOVL4, ACYP2, ULK2, INPP5D, SLC25A29, SYNE3, ZNF594, TRDN, GAK, EIF3D, NELFA, TECPR2, CAND1, B3GALT6, FBXO9, IMPDH1, PER3, TFB1M, BAZ1A, OCIAD1, BCLAF1, YLPM1, RNF157, CCT8, MCM3, DSTYK, TMEM47, ANKH, SFTPB, FCER1G, RBM3, SRA1, COXFA4, FGF1, PTEN, TERF1, ACAP2, LRP2, ADH5, NIPAL3, SPG21, PRDX6, YAP1, CAPZB, SLC38A3, HK2, NUP153, SEMA4B, SERBP1, ITGAV, MAN1C1, NACA, RXRB, FAM8A1, CREBZF, GNAT2, EHBP1, KLF3, SMTN, WASF1, KDM2A, UBR2, PAN2, PTBP2, PRMT7, SAV1, EXOSC9, UBE4B, TOB2, MAP4, SORCS2, RGN, CSNK1E, APBB1, FIG4, WWP1, CD59, SLC35F5, HLA-DPB1, CCS, GSPT2, TMEM200A, STAT1, PLOD1, NPVF, ENSA, RCBTB2, DIO2, DDX18, ELK1, NT5C2, MBD2, CHN2, MASP2, RALGPS2, MDM4, CTNND2, TNPO1, RDH11, NUMA1, PTGDR2, NUDT9, NRBF2, FABP7, DDX23, UBQLN2, GRPEL2, PRPF40B, SELENOK, TRIM25, ARIH2, UBA1, RPS6KA2, ABCD3, MTHFD1L, SLC24A1, SF3B2, DAP, ARHGAP5, EGLN3, MTDH, SNAP25, FAM168A, PDLIM5, TRIM2, HYCC1, BTBD6, CBX4, OTX2, ADCY2, ZBTB22, AARS1, ZNF451, CELSR2, MYO6, TNFRSF21, HDAC6, SELENOH, TM9SF1, RHOT1, PIAS3, AIMP1, PDK1, GNB1, CHUK, RWDD1, SCAF8, FRZB, MAP3K5, RIPK1, GYG1, ME1, CCDC90B, FCGR2B, HIF1A, PLXNB1, SLC30A5, PAPOLA, RPL9, SRRM1, ADGRL2, DPYSL3, LAMP5, SEPTIN7, CEP41, MAP3K7, CDK7, NDST2, FABP5, AKAP12, VAMP4, PRKAR1A, DEF6, IDE, SCOC, PIK3R1, RPL36AL, CORO2B, SRSF1, DKK3, UBA2, SIRT1, PITPNM1, TDP2, NOAZFP, BASP1, JKAMP, F13A1, NEGR1, SMARCC1, INA, MFN2, TULP1, TFRC, CTNNA2, TSG101, UBR4, FAM13C, PKP3, BANF1, FOXF2, SND1, ARIH1, SNRPC, ZRANB2, CNBP, NDFIP1, IFRD2, PIAS2, PLEKHB1, NLK, ASTN1, NEK1, ANKRD27, ANXA11, BAALC, FGF12, MRPS22, ANP32E, CSNK1A1, HSP90AB1, CELF6, AHSA1, IGF1R, PPP2R2C, TMBIM6, DCTN2, EIF4ENIF1, RUBCN, RBM25, ZNF385B, SRSF2, RPRD1A, KIFC3, RNF14, TOR1AIP1, ALOX12, STAT6, ANKS1A, YIPF3, TGM4, CMTM4, GLS, RTN3, PLOD2, ST3GAL5, IPO9, ATF4, OGA, CEP44, TMED10, SBF2, DDIT4, SUPT6H, AHCYL1, CXXC4, SYNM, KAT6B, FBXO22, ADRA2C, CSPG5, RBPJ, ITM2C, PRDM2, FOXN3, ST6GALNAC2, RRP36, PPP3CB, CMTM3, NT5DC1, GMNN, CSNK1G1, TRAF3, ATP1B3, OSTM1, VMP1, PITPNC1, PCNX4, GARRE1, ATP6V1H, CTBP1, RIF1, KDM5B, MAN2C1, UAP1, FBXO2, RYK, RB1CC1, MAGI3, CHST2, ITM2B, CDC42EP4, H2AZ1, UCHL1, SEC22B, AQP5, PLCB4, TMEM131, DDX5, EDIL3, FAM171B, SORBS1, PVALB, NLGN2, SLC38A1, COMMD8, PGD, NDUFC2, TMEM9B, CLSTN1, NAV1, FYCO1, SMARCA5, PCBP1, GPHN, DCAF8, UBE2E1, TSPYL4, PPM1A, HNRNPH3, RPL17, ARAP2, POLA2, UGP2, SLC7A6, ICE1, SPTBN1, ZNF638, UBAP2L, SLC38A2, TCERG1, NRAS, CGRRF1, YWHAH, RIMS2, ZNF207, MED13, NRN1, GOPC, TRMT11, HGS, PRKRA, GBF1, WDR82, NRXN3, C4A, MRPS18B, SSR1, SOCS4, TMEM9, NCKAP1, SNX27, RAPGEF2, CD14, ARHGDIA, TBC1D1, TRH, ADAP2, LPXN, LGALSL, NEUROD4, ESRRB, SRSF5, AGL, HIPK1, COL9A1, DROSHA, WDR20, WDR19, AMPD2, NDUFB1, IRF7, CES2, BTAF1, RAB6A, BAZ2A, HIBCH, ATP5MC3, CUL4A, DGKD, NDRG4, ATP8A1, HERC3, UBE2G1, UNC119, TMBIM4, OAZ2, MAP3K4, TAF7, PAQR6, NCSTN, TMX4, HMGN3, CYBRD1, HSF2, CD8A, PDE4DIP, ZBTB4, RTRAF, PRPH, ITGB4, KDM3A, THAP12, ROM1, PURA, PTPRZ1, TRIM37, KDM3B, AHI1, DENND4B, ATF3, NSD2, CS, UBE2D3, RAD17, BICRAL, APEX1, TSPYL1, ARL2BP, NDUFV1, LIPA, ERO1A, AGPAT1, WWP2, DNAL1, PEA15, SLC25A22, PEX2, ACAP3, YPEL2, CYCS, MIDEAS, NDUFA6, ENPP5, ABLIM3, POFUT4, PLAAT3, TTC33, RFC1, YWHAZ, MORN4, CAPRIN1, JARID2, ATP2B4, CCNL1, MIS12, GM2A, MAP2K6, TGFA, TTC8, TMX1, PRRC2C, VASH1, IMMT, CYTH1, PROX1, AUP1, PKIB, TMEM184B, DPF3, RAB11FIP2, TGS1, PDCL3, NIPBL, QKI, GRIK1, SASH1, CREG1, MARCKS, CCL2, SLC39A10, DAP3, SENP6, BBS7, RBM6, DLG5, GSTM3, PIGS, RPS20, CFHR3, CTNND1, MSMO1, BSN, TBPL1, CPE, PPP2R5E, CBX3, ADM, UTRN, MS4A8, GLCCI1, FAIM2, ANXA7, OPA1, CBX7, SARNP, LZTFL1, USP32, AKAP1, CRB1, ATP1B2, SPOCK3, DAAM1, TPD52, ST18, SMAD2, COG1, WIF1, CSF1R, DNAJC6, HACE1, FGF11, DHX40, STX5, KPNA3, IGSF3, PCDHA5, RYBP, VEGFA, TRIM9, SPTB, PFKM, CHSY1, RING1, MMS19, CHI3L1, UBE2Q1, SGPL1, UBE2D2, POLR3H, SLC25A12, MINPP1, SUMO2, PEMT, SLC16A1, WRNIP1, RNF149, DDAH2, TUBA1A, CLCN3, CAMTA1, USP22, HMGCR, HBB, EXOC6, ERRFI1, TMEM63B, RHO, TIMP2, ATP1A2, HDGF, GAD1, HDAC3, EPS8L3, PAIP2, CPA3, PSMB9, PLN, U2SURP, PIP5K1A, UBE2J1, CA8, CPQ, ATG14, SCRN1, TP53INP1, CALM1, RRAGD, PDE6A, CDC5L, MICU1, MAP1B, ILRUN, TSPAN13, ARHGEF7, OSBP2, LZTS2, HK1, MAN2A2, ANKRD10, SERPINA3, PHIP, RHOC, VCL, IRS2, GDAP1, ANK3, OXA1L, DRG2, NCOA2, ADAMTS1, LYN, SOD2, SLC1A3, SNUPN, ECEL1, PCSK2, SLC25A21, FRYL, MGAT2, PRPSAP1, MYH10, ACOT7, TRMT1L, OSGIN2, NMNAT2, LMAN1L, MRPS27, ASH1L, DICER1, FBXW7, CD83, ZNF507, ITPK1, DNAJC14, IFT27, DDB1, SNX6, SRPK1, NSG1, JAG1, ID4, IL15, IRF2BPL, SULF1, MAT2A, TUBB, CTNNA1, DDR1, PACSIN2, KIF1B, ERLEC1, ATF1, ALDH18A1, RABEP1, PIP4P1, CDC42SE1, DDX17, RAP1GDS1, DOCK3, CA2, ACADM, RASGRF2, SREBF2, PPP2R5C, SF1, ATAT1, NAB1, DST, FAM193A, HERPUD1, RNF141, NEFH, GAS2L1, PKP1, RNF103, TULP4, GNAT1, PPIG, GHITM, ARFGEF1, EP300, PMP2, CCNC, JAKMIP1, GLRB, LSM14A, RGS16, PTDSS1, TBCD, UBE2K, NHLH1, PRKAB2, CHD3, TMEM167B, SERPING1, HIF1AN, USP1, FAM20B, FLOT1, ARRDC3, MYO7A, TAX1BP1, PRDX5, VCPKMT, EAPP, GLUL, EFHC1, TM9SF3, ATAD3B, GOT1, TIMP1, SLC26A2, KCNJ2, VEZF1, GABBR1, CLGN, NLRP1, PMVK, SDC2, SRP54, EPB41L2, MPC1, ABT1, TF, TENT4A, UQCRB, DDX3X, B4GALT3, PBX1, DCP1A, DCPH1, REV1, ARL3, PDGFB, CUTA, CYSTM1, CPSF2, PARK7, LDHA, RPL15, CPNE4, USP9X, FNDC1, FABP4, VPS13D, GNA13, CAP2, PFKFB2, CNIH1, CCT4, COX5A, SLC17A5, TSPAN7, ZNF24, EXOC2, SNX3, CKB, STMN2, GIGYF2, DCAF7, CEPT1, SNCG, IGSF9, WBP2, RGL1, C6orf62, BPTF, ANKRD36, CACNA1D, GRIA1, UBE2H, NFE2L2, PI4KB, SLC9D1, IMPG1, JMJD1C, TGOLN2, TSPOAP1, RD3, USP47, MNT, TSEN15, CLASP2, CSNK1D, USP33, SYT4, VTI1B, KLHDC2, ATXN1, HACD3, LMBRD1, HLF, GUCY1A1, PGM3, RTN4, RAI14, DCAF6, TIMP3, PNRC1, MED4, NAA30, RCBTB1, RBM14, OAT, PHF10, CTBP2, TRAM1, PLEKHO1, FAM13A, RASSF7, UPF3A, REPS1, IER3IP1, MYLIP, SLC40A1, CCDC88A, MLLT11, CADM2, ANKMY2, STARD7, TM2D3, NT5E, TUSC2, ZNF281, GOT2, LARGE1, AKAP6, SCAMP1, EIF4EBP2, DVL2, RNF39, PPP6R3, SSBP2, HLA-DQB1, GLUD1, ENO3, DCAF5, NMNAT3, ATP5MGL, BCOR, COX11, VTN, MYO5B, COPB1, AZIN1, GEM, MAGED2, MDH1, PRKACB, SDHC, SEC24C, TMCC2, PCNA, JMJD6, SMYD2, ARHGEF11, EIF2B2, TIA1, PKD2, CLTC, PCBP2, CNN3, CSDE1, AMPD3, GSTA4, SLC35D1
